Paper: PMC8586919
Gene lists read by software from the paper's tables and supplementary files (Rummagene). Names were converted to human gene symbols, whatever the organism studied; row order is not kept.

Column: molecules-26-06634.nxml--Target_Name
Caption: was the largest, it played the largest role in the network, as shown in **Table 5**  The degree value of the intersection targetAKT1PTGS2TNFHMOX1CYP1A1PTGS1ACHECA4
Genes (8): ACHE, AKT1, CA4, CYP1A1, HMOX1, PTGS1, PTGS2, TNF
